Paper: PMC5612852
Gene lists read by software from the paper's tables and supplementary files (Rummagene). Names were converted to human gene symbols, whatever the organism studied; row order is not kept.

Column: nihms871047.nxml--Gene
Caption: for potential pathogenicity. Fourteen variants, all non-synonymous and heterozygous, were validated by Sanger sequencing (**Table 2**)  Validated sequence variants in patients with split hand/foot malformationTP63EVX2HOXD12HOXD11HOXD10HOXD3HOXD1FGFR1ROR2POLLCDH3
Genes (11): CDH3, EVX2, FGFR1, HOXD1, HOXD10, HOXD11, HOXD12, HOXD3, POLL, ROR2, TP63
